Gene lists read by software from the paper's tables and supplementary files (Rummagene). Names were converted to human gene symbols, whatever the organism studied; row order is not kept.

Genes (48): ADISSP ALPL ANKRD40 ATF7IP ATG4B BHLHE40 BIRC5 BMP8A C7orf25 CAMK2G CANX CC2D1A CCN4 CD8A CDK10 CDK16 CEPT1 CES2 CHAT CLIP3 COMMD10 CTDSPL CXCL8 DHX29 DNAJC13 DOCK2 EMP1 FAM204A FGF17 FTO GUCY1A1 H2AC4 HYPK ICOS ITGB3 KDM3A KMT2A MPL MYH11 MYL6 NPDC1 NRF1 RYBP SLC7A6 ST8SIA3 SUPT20H TSPYL2 ZHX2
Column: cmo-9-2015-051.nxml--GENE_NAME
Caption: expressed genes that are predictive of positive MRD for each subtype are shown in **Table 2**  List of highly significantly differentially expressed genes with predictive power as assessed by the estimated P-value in each subtype of childhood ALLHyperdiploid subtypeCOMMD10DHX29CAMK2GNRF1LOC100132832PMS2P1WISP1CANXALPLEMP1MLL rearrangement subtypeBHLHE40BIRC5C20orf27C7orf25CC2D1ACD8ACDK10CDK16CES2CHATOther subtypesCTDSPLFGF17HIST1H2ABIL8ITGB3KDM3AMYL6NPDC1ST8SIA3TSPYL2ETV6-RUNX1 subtypeFAM204AICOSRYBPCLIP3ZHX2BMP8AMPLMYH11TCL6SLC7A6Hypoploid subtypeANKRD40ATF7IPATG4BC15orf63CEPT1DNAJC13DOCK2FAM48AFTOGUCY1A3

Paper: PMC4444133
